Source: Rummagene, which extracts columns of genes from supplementary tables. Genes are given as human symbols even where the study used another organism, and not in the table's order.

Genes (12): ATG14, ATG101, ATG10, WIPI1, ATG7, PIK3R4, ATG12, ATG5, ATG13, ATG3, RB1CC1, PIK3C3
Column: OMCL2023-8257217.nxml--Protein_name
Caption: canonical autophagy-dependent and canonical autophagy-independent (noncanonical) functions of the ATGs have been summarized in **Table 1**  Canonical autophagy-dependent and canonical autophagy-independent function(s) of different autophagy marker proteinsULK1 or ATG1ATG2A or ATG2BATG3ATG4B or ATG4DATG5ATG6 or Beclin1ATG7ATG8 or LC3ATG9ATG10ATG12ATG13ATG14ATG16l1ATG18ATG101FIP200VPS15VPS34

Paper: PMC10171987
